Paper: PMC7892542
Gene lists read by software from the paper's tables and supplementary files (Rummagene). Names were converted to human gene symbols, whatever the organism studied; row order is not kept.

Column: 41598_2021_Article_83711.nxml--Unnamed_0; 41598_2021_83711_MOESM1_ESM.docx-1-Gene
Caption: not statistically significant. The frequencies of BRAF mutations in Anastomosis and non-Anastomosis groups were 0/2**6**  Comparison of gene mutation profiles between gastric stump cancer (GSC) located in the anastomotic site (Anastomosis) or other sites (non-Anastomosis) and GSC with EBV positivity or negativityOncogeneEGFRPIK3CAKRASCTNNB1BRAFMETAKT1FGFR3MAP2K1NRASTumour suppressor geneTP53SMAD4PTENFBXW7
Genes (14): AKT1, BRAF, CTNNB1, EGFR, FBXW7, FGFR3, KRAS, MAP2K1, MET, NRAS, PIK3CA, PTEN, SMAD4, TP53

Column: 41598_2021_83711_MOESM1_ESM.docx-3-Gene
Caption: 89 patients were included in the study. Their clinicopathological characteristics are summarised in Table **1**  Supplementary Information
Genes (22): AKT1, ALK, BRAF, CTNNB1, DDR2, EGFR, ERBB2, ERBB4, FBXW7, FGFR1, FGFR2, FGFR3, KRAS, MAP2K1, MET, NOTCH1, NRAS, PIK3CA, PTEN, SMAD4, STK11, TP53
